Paper: PMC8707074
Gene lists read by software from the paper's tables and supplementary files (Rummagene). Names were converted to human gene symbols, whatever the organism studied; row order is not kept.

Column: pharmaceutics-13-01987.nxml--miR345_Target_s
Genes (9): ABCC1, BAG3, BCL2, CDKN1A, FOXQ1, TCEAL1, VAMP8, YAP1, ZEB2
